Source: Rummagene, which extracts columns of genes from supplementary tables. Genes are given as human symbols even where the study used another organism, and not in the table's order.

Genes (55): RAC1, COA8, ACOT13, ARID1A, PTPN11, ABCA8, RAD21, APC, ANKRA2, PRKN, ATIC, APOL2, PTCH1, ANO1, ACADSB, ALK, RAD51B, AK7, ABCA13, ARAF, AMER1, AR, ANKRD46, AKT2, ASH1L, PRKAR1A, PTPRJ, ADRB1, ABCC2, PURA, ATP9B, ALOX12B, ARID1B, ARID2, ALG9, ARMC5, ASXL1, ATM, ARHGAP6, RAD51, ABCB1, ADAMTS6, ARL6IP6, PRKCI, ARPC2, ARID4A, AKT1, RAD50, PTEN, PRPF39, ARHGAP4, ADSS2, RABGAP1L, ABL1, AKT3
Column: sj-docx-3-tam-10.1177_17588359231225038.docx-0-543_panel_gene_list

Genes (54): REL, AURKB, C8orf34, C20orf96, CARD11, ATR, RBM27, CALD1, CALR, RAF1, RICTOR, BRCA2, CATSPERT, RAD51D, RHOT1, B2M, BRS3, RB1, CAST, AXIN1, AXL, C5orf15, CBR4, BRCA1, BCL2, BARD1, CBR3, CAB39, RAD54L, RET, BLM, CASP8, RAD52, RAD51C, C9orf72, BRAF, BTG1, BAP1, RBM10, BTF3, BRIP1, BCL2L1, RIC1, CBFB, BCOR, ATRX, CBL, C22orf23, RFC1, AURKA, RARA, BTK, CALM2, BRD4
Column: sj-docx-3-tam-10.1177_17588359231225038.docx-0-543_panel_gene_list_1

Genes (55): SDHA, CCR4, CNOT8, CHEK1, SASH1, CDK7, RIPK2, CHEK2, CDC73, CDKN2C, CEP290, CDKN2A, SDHC, CNKSR3, CCND1, CD79A, CDK4, CDK8, RNF43, RRP1B, RPTOR, CDK12, CD40, RPA4, CHD1, CPLANE1, CEP120, CCND3, CDO1, CDKN1A, CD274, SDHB, CEBPA, CDKN2B, CD74, CIC, CREBBP, RRM1, COX18, CDKN1B, CCND2, CDH1, RYR2, CDK6, ROS1, CD79B, CDKL3, RNF19A, CDA, CDC25B, RUNX1, CCNE1, CRKL, SDHD, COL15A1
Column: sj-docx-3-tam-10.1177_17588359231225038.docx-0-543_panel_gene_list_2

Genes (55): SFXN4, DDR2, CTCF, CXCL8, SEL1L3, DBT, DNMT3A, DICER1, EIF4G3, SLC30A5, EPHB1, SETD2, DROSHA, DSCAM, DHFR, DEPDC5, DOT1L, DAXX, CUL3, CSF1R, DYNC2H1, EPHA3, CYP2C19, CYFIP1, CXCR4, EP300, SLCO1B3, SLCO1B1, SLC7A8, SIMC1, SF3B1, CYBA, SLC22A2, SIPA1L2, CYLD, EML4, SHROOM3, DPYD, SEMA3C, DIS3, ERBB2, EPHA5, CYP19A1, SLC31A1, DOCK11, CYP2D6, EGFR, SLC34A2, CRLF2, CSF3R, CTNNB1, CYP2C8, DIAPH1, EPHA7, CYP2B6
Column: sj-docx-3-tam-10.1177_17588359231225038.docx-0-543_panel_gene_list_3

Genes (54): FLT4, FANCG, FAM149A, SOCS1, ETV6, FGFR2, SMAD3, SNX6, ERI1, FANCA, FGFR3, EZH2, ERBB3, ERG, SPOP, FGFR4, SMAD4, SLIT1, SOD2, FLOT1, ERBB4, FGF4, ERRFI1, FANCI, EWSR1, ESR1, ETV1, F13A1, FLCN, FGF19, SMO, FGFR1, FAS, FH, FANCD2, SMAD2, ERCC2, FGF16, SPEN, EXOSC8, EZR, FANCC, FLT3, SPC24, ERCC1, SOX9, FGF3, ERCC4, SOX2, SMARCB1, FBXW7, FAT1, SMARCA4, FLT1
Column: sj-docx-3-tam-10.1177_17588359231225038.docx-0-543_panel_gene_list_4

Genes (55): HLA-A, SYK, STMN1, GABRP, GATA1, GATA3, GNAS, GRIN2A, STARD4, GMEB1, STAG2, GSTP1, SS18, HRAS, GNAQ, HLA-DRB1, FRAS1, HNF1A, GALNT14, STYX, GANC, GNA13, TAF15, SUCLG1, HCAR2, HLA-C, STK11, SUGCT, GPAT3, HEY1, HAUS6, HAUS2, HLA-B, GPM6A, GATA2, HGF, FOLH1, GSTA1, SRC, HNRNPH1, GSK3B, GSTM1, STAT3, GNA11, FOXL2, FUBP1, HNF4A, FOXP1, TAGAP, FUS, FMO1, GLI1, H3-3A, SUFU, STRBP
Column: sj-docx-3-tam-10.1177_17588359231225038.docx-0-543_panel_gene_list_5

Genes (54): KMT2C, IKBKE, TET2, HYOU1, IRS2, IRF6, TECPR2, IGF1R, KIF5B, IARS1, TENT5C, KDM5C, IKZF1, INPP4B, JAK3, IRAK1, KIAA1210, TMEM67, TBC1D8B, IPO7, KCNJ2, KIT, KDR, TNFRSF14, TGFBR2, ID2, IL7R, TERT, TNKS, KDM6A, KDM5A, JAK1, KEAP1, IDH2, HSPA1B, ITGAL, IRF4, KMT2A, TMPRSS2, INHBA, KMT2D, IRF8, HSPA4, IGF2, IDH1, TNFAIP3, TNRC18, JAK2, TMPRSS15, TBX3, TNFSF13B, ID3, HSPA5, JUN
Column: sj-docx-3-tam-10.1177_17588359231225038.docx-0-543_panel_gene_list_6

Genes (55): TRIM24, MAP2K4, MEIS1, TOE1, MED12, TSC2, MAPKAP1, MED19, TOP2B, MALT1, TSC1, MOV10L1, TOP1, MPL, TXNRD1, MCL1, MMP16, LMO1, UBE2E3, LYN, TP53, KPNB1, MAPKBP1, MAP2K1, MAP2K2, MAP3K1, MAPK1, TYMS, MRE11, MEF2B, MLH1, U2AF1, MET, LAMA3, LRRC34, TSN, TSHR, MARK2, LEPR, KRAS, KPNA4, MEN1, LRP2, MRPL19, MITF, MIA2, LONRF3, TRA2A, MDM4, MMP3, TPH1, MAP3K4, MAP4K5, MAGOHB, MDM2
Column: sj-docx-3-tam-10.1177_17588359231225038.docx-0-543_panel_gene_list_7

Genes (55): NPM1, NSD1, MTR, NDUFS1, NOTCH3, NEO1, NFE2L2, NCOA6, NLRP7, NAB1, MSH3, VEGFA, MYC, MYO10, MTOR, MYADM, ULK4, NR4A3, MTHFR, NR1I3, NFKBIA, XPO1, WT1, VHL, MSH6, NRAS, MTF1, WWC3, NT5C2, NF1, XPC, NAB2, WDR5, NKAP, NOTCH2, NBN, UMPS, UBE3C, UGT1A1, NFXL1, UPF2, MTRR, MUTYH, XRCC1, NSD3, MYCL, ZBBX, NF2, NKX2-1, MYD88, NSD2, VSIG10, NOTCH1, MYCN, MSH2
Column: sj-docx-3-tam-10.1177_17588359231225038.docx-0-543_panel_gene_list_8

Genes (48): PIGF, NUP93, PIK3R1, PDCD1, ZNF2, PPHLN1, ZZZ3, PALB2, P2RY8, PPARG, PBRM1, ZNF367, PRDM1, NTRK2, NUP85, PAQR8, PARP1, PDGFB, PAPOLG, PAX5, PDGFRA, ZNF805, NTRK3, ZDHHC17, PIK3CA, PGBD1, ZNF91, ZMYM4, POLD1, PLEKHH2, PPP2R1A, PDE6C, PIK3R2, PREX2, PDCD1LG2, POLE, NTRK1, PNO1, PIK3C2G, OTOS, PDGFRB, PLEKHA1, PIK3CG, PLCG2, PDPN, PMS2, ZNF711, PIK3CB
Column: sj-docx-3-tam-10.1177_17588359231225038.docx-0-543_panel_gene_list_9

Paper: PMC10799602
